Paper: PMC12580481
Source: Rummagene, which extracts columns of genes from supplementary tables. Genes are given as human symbols even where the study used another organism, and not in the table's order.

Column: CGE-108-747-s001.docx-3-Gene
Genes (8): BRCA1, BRCA2, MLH1, MSH2, MSH6, PALB2, PMS2, RAD51D
